Paper: PMC10152990
Gene lists read by software from the paper's tables and supplementary files (Rummagene). Names were converted to human gene symbols, whatever the organism studied; row order is not kept.

Column: irab005.nxml--Unnamed_1
Caption: is the first stage of the reaction by which the body achieves wound healing (**Table 1**)  Gene expression of inflammatory cytokines, iNOS, and growth factors on both control and plasma group at time points of 0, 4, and 7 days post-woundingTNF-αIL-1βTGF-βIL-10IL-6iNOSPDGFBVEGFEGFFGF-2KGF-1
Genes (6): EGF FGF2 IL10 IL6 PDGFB VEGFA
